Source: Rummagene, which extracts columns of genes from supplementary tables. Genes are given as human symbols even where the study used another organism, and not in the table's order.

Genes (6): UBA7 DIO3 ACKR2 MAB21L3 CENPX DIO2
Column: 41598_2023_Article_36456.nxml--Dataset; 41598_2023_Article_36456.pdf-0-Dataset
Caption: iron (Fe) and wüstite (FeO) samples53. Examples of scattering curves are shown in Fig. **1**  Information on the samples used in the X-ray powder diffraction experimentsD1D2D3D4D5D6D7D8D9

Paper: PMC10256752
